Gene lists read by software from the paper's tables and supplementary files (Rummagene). Names were converted to human gene symbols, whatever the organism studied; row order is not kept.

Genes (13): ADM, EIF4A1, GAPDH, HIF1A, HK2, IER2, LYVE1, MT1A, MT1X, RND3, SERPINE1, STC2, TSHZ3
Column: 40478_2020_903_MOESM9_ESM.xlsx-Sheet1-Gene_symbol
Caption: To reveal potential transcriptomic changes associated with progressive MS, we performed RNA-seq of **6**  Additional file 9: Supplementary Table 5. Primer sequences used in qPCR

Genes (13): ADM, CXCL2, EIF4A1, HK2, IER2, LYVE1, MT1A, MT1X, MYC, RND3, SERPINE1, STC2, TSHZ3
Column: 40478_2020_Article_903.nxml--Gene_symbol; 40478_2020_Article_903.nxml--Ensembl_ID
Caption: and 6 non-neurological disease control CP samples. Differential expression analysis revealed a total of **1**  List of differentially expressed genes between MS and control CPENSG00000207357ENSG00000113739ENSG00000133800ENSG00000136997ENSG00000214110ENSG00000148926ENSG00000161960ENSG00000232956ENSG00000258667ENSG00000115963ENSG00000106366ENSG00000121297ENSG00000160888ENSG00000205362ENSG00000187193ENSG00000081041ENSG00000159399

Paper: PMC7083003
